Paper: PMC12263829 (part 2 of 6)
Gene lists read by software from the paper's tables and supplementary files (Rummagene). Names were converted to human gene symbols, whatever the organism studied; row order is not kept.

Column: 41467_2025_61725_MOESM12_ESM.xlsx-Fig_4d-Fig4d_bottom_left
Genes (741): AAGAB, AATF, ABCB7, ABCF3, ABRAXAS2, ABT1, ACACA, ACBD3, ACIN1, ACTL6A, ACTR10, ACTR3, ADCK2, ADO, AFG3L2, AGFG2, AGGF1, AHDC1, AKAP1, ALAS1, ALG6, AMFR, ANAPC1, ANAPC13, ANKRD13D, ANP32A, ANP32B, AP1S2, APPL2, ARFGAP3, ARL13B, ARL8A, ARMC1, ARMCX5, ARPC1A, ARPC5, ARPC5L, ASF1A, ASF1B, ASH2L, ATF6, ATG12, ATG5, ATP6V0A2, ATP8B2, AUNIP, AURKA, AURKB, AZI2, B3GALT6, B3GNT9, B4GALT1, BAG1, BAG2, BCAS2, BCL10, BCL9, BCORL1, BFAR, BIRC2, BLCAP, BLTP3B, BLZF1, BNIP3, BOD1, BPNT1, BRCC3, BRIX1, BTBD10, BTF3L4, BTN2A1, BZW2, C11orf58, C1QBP, C5orf15, C6orf62, CACYBP, CALM1, CALM2, CAPZA2, CARD8, CASP8, CBX4, CCDC25, CCDC34, CCDC59, CCDC88C, CCDC90B, CCNA2, CCNC, CCNF, CCNJL, CCNK, CD2BP2, CD58, CDC37L1, CDCA7, CDCA8, CDH11, CDK1, CDK13, CDK5RAP2, CDK7, CDR2, CDV3, CEP112, CEP20, CERK, CIRSR, CKAP2, CKAP4, CLDN12, CLDND1, CLP1, CNOT7, COA4, COG5, COMMD7, COMMD8, COPB1, COPS3, CPAP, CPSF3, CREB3L2, CRTC2, CSRNP2, CTDSPL, CTNNAL1, CTPS1, CWF19L2, CYB5D1, CYBRD1, CYP4V2, DBF4, DCAF10, DCTN5, DDX1, DEGS1, DERL2, DESI2, DGCR8, DGKG, DHX32, DIABLO, DIAPH1, DIPK2A, DIS3L, DNAJB1, DNAJC18, DNAJC19, DNAJC2, DNAJC24, DNAJC8, DNM1L, DPH3, DPM1, DRAM2, DSE, DSEL, DUSP3, DYNC1I2, E2F1, E2F6, EBPL, EDC3, EEIG1, EIF4E, ELF4, ELOA, EMC7, EMC8, ERGIC2, ERO1A, ETAA1, ETF1, ETV5, ETV6, EVI5, EXOC5, EXOSC3, EXOSC8, FADD, FAHD1, FAM114A1, FAM219A, FAM3C, FASTKD2, FBXL5, FBXO33, FBXW11, FEN1, FEZ2, FJX1, FKBP14, FLCN, FOXN3, FRMD6, FUT4, FYCO1, FZD1, FZD4, FZD7, GADD45A, GALK2, GALNT1, GAR1, GBP3, GCC1, GINS3, GLOD4, GLRB, GLRX3, GLTP, GLUL, GMEB2, GMNN, GNAQ, GNL2, GNPAT, GNPDA2, GOLGA5, GOLPH3, GPBP1, GSE1, GSPT2, GTF2A2, GTF2E1, GTF2E2, GTF2IRD1, H2AZ1, HACE1, HAUS8, HBP1, HDAC4, HERPUD1, HMGA2, HMGCS1, HMGXB3, HMMR, HNRNPAB, HNRNPD, HNRNPDL, HNRNPH3, HNRNPR, HOXC6, HOXD8, HPCAL1, HSDL1, HSPA8, HSPA9, HYAL2, HYCC2, ICE2, ID3, IDH3A, IFIT5, IFNGR2, IFT38, IKBIP, ILRUN, INAFM2, INPP5B, INTS10, ISCA1, ISCU, ITGB1BP1, ITPRIPL2, JADE1, JADE2, JMJD6, JOSD1, JPT1, JUND, KBTBD11, KBTBD4, KCTD2, KCTD3, KCTD9, KIF13A, KLF11, KLHL12, KLHL18, KLHL29, KMT2E, KRCC1, L3HYPDH, LCMT1, LEO1, LFNG, LGALS8, LHFPL6, LIMCH1, LMBRD1, LONP2, LONRF1, LRCH1, LRPPRC, LRRC8B, LRRC8D, LTV1, LZTS1, MAD1L1, MAD2L1, MAD2L1BP, MAGEF1, MAGOH, MAGOHB, MAN2A1, MANF, MAP3K3, MAP3K4, MAP3K7, MARCHF5, MBIP, MCAM, MCFD2, MCM6, MCTS1, MCUB, MED17, MED19, MESD, METAP2, METTL15, MFAP3, MGAT1, MGAT2, MICU1, MIER1, MIX23, MKKS, MKRN2, MLEC, MLH1, MLLT11, MOB1A, MPHOSPH10, MPHOSPH6, MPHOSPH9, MRFAP1L1, MRGBP, MRPL10, MRPL13, MRPL18, MRPL33, MRPL34, MRPL40, MRPL50, MRPL51, MRPS22, MRPS23, MRPS6, MSH2, MTAP, MTDH, MTERF3, MTFR1, MTREX, MTX2, MUL1, MUS81, MYEOV, MYL12A, MYO1E, NAA20, NAP1L4, NASP, NDUFAF2, NDUFC1, NDUFV2, NECTIN3, NFS1, NFU1, NFYA, NKIRAS1, NOB1, NOP16, NOP58, NPM1, NR1D2, NRBF2, NRN1, NSA2, NSMCE3, NT5DC1, NUDCD3, NUDT12, NUFIP1, NUP107, NUP42, NUP93, NUSAP1, NXT1, OCIAD1, ODC1, OFD1, OLFM1, ORC3, ORMDL1, OSBP, OSER1, PACC1, PAFAH1B2, PAGR1, PANX1, PAPOLA, PARD3, PARL, PARP2, PCDH7, PCF11, PCNA, PDE7A, PDE8A, PDRG1, PDXP, PELO, PEX13, PFDN1, PFDN4, PGF, PHETA1, PHF1, PIAS2, PIAS4, PIK3C3, PIM2, PIP4K2C, PIP4P1, PJA1, PLAU, PLEK2, PLEKHB2, PLRG1, PNP, POLB, POLD3, POLE3, POLR1B, POLR1D, POLR1E, POLR1F, POLR2H, POLR3G, POMP, PPA2, PPHLN1, PPM1G, PPP2CA, PPP3CB, PPP3CC, PPP4R3A, PREB, PRKRA, PRORP, PRPS2, PRR3, PRSS23, PSMA2, PSMG4, PTP4A2, PTPN12, PTPN2, PUDP, PUM3, PUS7, RAB23, RAB29, RAB2B, RAB34, RAB9A, RABGGTB, RAD18, RAD50, RAI14, RALBP1, RAN, RANBP6, RARA, RAVER2, RBM18, RBM22, RBM41, RFC4, RFTN1, RGL1, RGS10, RIOK1, RIPK1, RIT1, RNASEH2B, RND3, RNF113A, RNF139, RNF149, RNF166, RNF19B, RNF2, RNF220, RNF38, RPF1, RPL22L1, RPL36AL, RPP25, RPS27L, RPS6KB1, RRAGC, RRN3, RRP15, RRP36, RUFY2, RUNX3, RXYLT1, SACK1D, SAFB, SAP30, SARAF, SBDS, SCAMP2, SCCPDH, SCO1, SCOC, SDF2, SDHD, SEC22B, SEC23B, SEH1L, SEL1L, SELENOT, SENP2, SENP3, SENP5, SERPINB6, SERPINE1, SETMAR, SF3A3, SF3B6, SFSWAP, SFT2D1, SGO2, SGTB, SHCBP1, SINHCAF, SIRAL2, SLBP, SLC11A2, SLC1A1, SLC25A38, SLC30A1, SLC35A2, SLC35A5, SLC35C1, SLC35F2, SLC36A4, SLC39A14, SLC48A1, SLC49A4, SLC61A1, SLC6A15, SLC71A1, SLC71A2, SLC9A6, SLC9B2, SLITRK5, SMAD3, SMG7, SMNDC1, SMO, SMYD2, SNN, SNRPB2, SNRPG, SNX11, SNX14, SNX25, SNX5, SPAG9, SRP19, SRPRA, SRRD, SRSF4, ST3GAL4, ST3GAL5, ST7L, STARD3NL, STC2, STK17A, STK24, STX12, STX2, STX6, SUB1, SUFU, SUV39H1, SYNGR2, SYPL1, TADA2B, TAF3, TAF4, TAF7, TAX1BP1, TBCA, TBK1, TBP, TCEAL9, TESK1, TEX30, TGFBR1, THAP12, TIMCC, TIMM8B, TIMM9, TK2, TLK2, TMED10, TMEM11, TMEM126B, TMEM127, TMEM138, TMEM177, TMEM33, TMEM50B, TMEM87A, TMEM97, TMEM9B, TMTC4, TNFRSF12A, TOM1L2, TOP2A, TOR1B, TOR3A, TOX4, TPBG, TPRN, TPT1, TRA2A, TRAK2, TRAM1, TRIAP1, TRIM27, TRIM35, TRIM37, TRNAU1AP, TSLIG3A, TSPAN5, TTC19, TTC9, TTK, TXLNG, TXNDC15, TXNIP, TYW3, U2AF1, UAP1, UBALD2, UBAP1, UBB, UBC, UBE2B, UBE2E3, UBE2G1, UBE2L3, UBE2N, UBE2Q1, UBE2R2, UBQLN1, UBR1, UBXN4, UBXN8, UFM1, UFSP2, UHRF2, UMPS, UNC119B, UQCC4, URB2, URI1, USP15, USP3, USP46, USP6NL, UTP15, UTP4, VCF1, VDAC2, VDAC3, VEZF1, VIRMA, VKORC1L1, VPS37A, VPS45, WASHC2C, WBP1L, WDR37, WDR47, WDR82, WEE1, WTAP, XRN2, YIPF4, YIPF6, YME1L1, YRDC, YWHAH, ZBTB14, ZBTB2, ZBTB24, ZBTB4, ZBTB7B, ZCCHC8, ZCCHC9, ZDHHC18, ZEB2, ZFAND1, ZFTA, ZFTRAF1, ZFYVE21, ZFYVE26, ZMYM6, ZNF143, ZNF146, ZNF219, ZNF22, ZNF248, ZNF277, ZNF302, ZNF33A, ZNF33B, ZNF354A, ZNF41, ZNF544, ZNF576, ZNF7, ZNF761, ZNF839, ZNF84, ZNFX1, ZNRF1, ZNRF3, ZPR1, ZSCAN26

Column: 41467_2025_61725_MOESM12_ESM.xlsx-Fig_4d-Fig4d_bottom_overlap
Genes (20): ATP1A1, CLMP, CPEB2, DNAJB9, EPHA3, EZH2, GRIK2, ID2, KDSR, MEF2A, MZT1, NCOA7, NEK7, NUF2, PLK1, SNX18, STARD13, TGFBR2, VRK1, YPEL5

Column: 41467_2025_61725_MOESM12_ESM.xlsx-Fig_4d-Fig4d_bottom_right
Genes (137): ADRA1D, AHR, APCDD1, ARHGAP10, ATAD2B, BAHCC1, CACHD1, CADPS2, CAST, CCDC71L, CCND1, CCNG1, CDCA2, CHORDC1, CLDN1, COL1A2, COL21A1, CTTNBP2, DAPK1, DCBLD2, DCLK2, DGKD, DIAPH3, DNAJC12, DOCK10, DUSP4, ECT2, EDNRA, EHD1, ELL2, ENC1, EPG5, ERRFI1, F2R, FAM217B, FAM43A, FAT4, FLRT2, FNBP1, GAS2L3, GDF6, GLG1, GPR176, HCN2, HMCN1, HMGB1, HNRNPA3, HOOK1, IER3, IKZF2, IL1RAP, IPO5, IRS2, ITPRID2, JAKMIP2, KCNE4, KDM3A, KLF6, KLHL13, LAMB3, LAMC1, LIN7C, LRATD2, MACROH2A2, MAML2, MBNL2, MIS18BP1, MTFP1, MYO10, NABP1, NAF1, NCAPG, NCAPG2, NDST4, NEDD4L, NHSL1, NRCAM, NRG1, NT5E, OAT, PALLD, PALS1, PDGFC, PDP1, PDSS1, PHLDB2, PIP4K2A, PLCB1, PRMT6, PRNP, RAB3B, RASAL2, RBM11, RCOR1, RFC5, RPS6KA2, RUBCNL, SALL2, SEMA3A, SEMA3C, SH3BP4, SH3PXD2A, SHISAL1, SKA3, SLAIN1, SLC15A4, SLCO4A1, SMARCC1, SNX7, SOX6, SPATA13, SPRY2, SPRY4, SRGAP1, ST3GAL1, STEAP1, STEAP2, STK32B, STX1A, SYNE1, TCF12, TENT5A, TFAP2A, TLE1, TMEM68, TOX2, TRHDE, TRMT9B, TSPAN13, TTC21B, UGCG, UPP1, VAX1, VEGFA, XRCC2, ZNF703, ZNF704

Column: 41467_2025_61725_MOESM12_ESM.xlsx-Fig_4k-Fig4k_left
Genes (707): AAGAB, AATF, ABCB7, ABCF3, ABRAXAS2, ABT1, ACACA, ACBD3, ACIN1, ACTL6A, ACTR10, ACTR3, ADCK2, ADO, AFG3L2, AGFG2, AGGF1, AHDC1, AKAP1, ALG6, AMFR, ANAPC1, ANAPC13, ANKRD13D, ANP32A, ANP32B, AP1S2, APPL2, ARFGAP3, ARL13B, ARL8A, ARMC1, ARMCX5, ARPC1A, ARPC5, ARPC5L, ASF1A, ASF1B, ASH2L, ATF6, ATG5, ATP1A1, ATP6V0A2, ATP8B2, AUNIP, AURKA, AZI2, B3GALT6, B3GNT9, B4GALT1, BAG1, BAG2, BCAS2, BCL10, BCL9, BCORL1, BFAR, BIRC2, BLCAP, BLTP3B, BLZF1, BNIP3, BOD1, BPNT1, BRCC3, BRIX1, BTBD10, BTN2A1, BZW2, C11orf58, C1QBP, C5orf15, C6orf62, CACYBP, CALM1, CALM2, CAPZA2, CASP8, CBX4, CCDC25, CCDC34, CCDC59, CCDC88C, CCDC90B, CCNA2, CCNC, CCNF, CCNJL, CCNK, CD2BP2, CD58, CDC37L1, CDCA7, CDCA8, CDH11, CDK1, CDK13, CDK5RAP2, CDK7, CDR2, CDV3, CEP112, CEP20, CERK, CIRSR, CKAP2, CKAP4, CLDN12, CLDND1, CLMP, CLP1, CNOT7, COA4, COG5, COMMD7, COMMD8, COPB1, COPS3, CPAP, CPEB2, CPSF3, CREB3L2, CRTC2, CSRNP2, CTDSPL, CTNNAL1, CTPS1, CWF19L2, CYB5D1, CYBRD1, CYP4V2, DBF4, DCTN5, DDX1, DEGS1, DERL2, DESI2, DGCR8, DGKG, DHX32, DIABLO, DIAPH1, DIPK2A, DIS3L, DNAJB1, DNAJB9, DNAJC18, DNAJC19, DNAJC2, DNAJC24, DNAJC8, DPH3, DPM1, DRAM2, DSE, DSEL, DUSP3, DYNC1I2, E2F1, E2F6, EBPL, EDC3, EEIG1, EIF4E, ELOA, EMC7, EPHA3, ERGIC2, ERO1A, ETAA1, ETF1, ETV5, ETV6, EVI5, EXOC5, EXOSC8, FADD, FAHD1, FAM114A1, FAM219A, FAM3C, FASTKD2, FBXL5, FBXO33, FBXW11, FEN1, FJX1, FKBP14, FLCN, FOXN3, FRMD6, FUT4, FYCO1, FZD1, FZD4, FZD7, GADD45A, GALK2, GALNT1, GAR1, GBP3, GCC1, GINS3, GLOD4, GLRB, GLRX3, GLTP, GLUL, GMEB2, GMNN, GNAQ, GNL2, GNPAT, GNPDA2, GOLGA5, GOLPH3, GPBP1, GRIK2, GSE1, GSPT2, GTF2A2, GTF2E1, GTF2E2, GTF2IRD1, H2AZ1, HACE1, HAUS8, HBP1, HDAC4, HERPUD1, HMGA2, HMGCS1, HMGXB3, HMMR, HNRNPAB, HNRNPD, HNRNPDL, HNRNPH3, HNRNPR, HOXC6, HOXD8, HPCAL1, HSDL1, HSPA8, HSPA9, HYAL2, ICE2, ID2, ID3, IDH3A, IFIT5, IFNGR2, IFT38, ILRUN, INAFM2, INPP5B, INTS10, ISCA1, ITGB1BP1, ITPRIPL2, JADE1, JADE2, JMJD6, JOSD1, JPT1, JUND, KBTBD11, KBTBD4, KCTD2, KCTD3, KCTD9, KDSR, KLF11, KLHL12, KLHL18, KLHL29, KRCC1, L3HYPDH, LCMT1, LEO1, LFNG, LGALS8, LHFPL6, LIMCH1, LMBRD1, LONP2, LONRF1, LRCH1, LRPPRC, LRRC8B, LRRC8D, LTV1, LZTS1, MAD1L1, MAD2L1, MAD2L1BP, MAGEF1, MAGOH, MAGOHB, MAN2A1, MANF, MAP3K4, MAP3K7, MARCHF5, MBIP, MCAM, MCM6, MCTS1, MCUB, MED17, MED19, MEF2A, MESD, METAP2, METTL15, MFAP3, MGAT1, MGAT2, MICU1, MIER1, MIX23, MKKS, MKRN2, MLEC, MLH1, MLLT11, MOB1A, MPHOSPH10, MPHOSPH6, MPHOSPH9, MRFAP1L1, MRGBP, MRPL10, MRPL13, MRPL18, MRPL33, MRPL34, MRPL40, MRPL50, MRPL51, MRPS22, MRPS23, MRPS6, MSH2, MTAP, MTDH, MTERF3, MTFR1, MTREX, MTX2, MUL1, MUS81, MYEOV, MYL12A, MYO1E, MZT1, NAA20, NCOA7, NDUFAF2, NDUFC1, NDUFV2, NECTIN3, NEK7, NFS1, NFU1, NKIRAS1, NOB1, NOP16, NOP58, NPM1, NR1D2, NRBF2, NRN1, NSA2, NSMCE3, NT5DC1, NUDCD3, NUDT12, NUF2, NUFIP1, NUP107, NUP42, NUP93, NUSAP1, NXT1, OCIAD1, ODC1, OLFM1, ORC3, OSBP, OSER1, PACC1, PAFAH1B2, PAGR1, PANX1, PARP2, PCDH7, PCF11, PCNA, PDE7A, PDE8A, PDRG1, PDXP, PELO, PEX13, PFDN4, PGF, PHETA1, PHF1, PIAS2, PIAS4, PIK3C3, PIM2, PIP4K2C, PIP4P1, PJA1, PLAU, PLEK2, PLEKHB2, PLK1, PLRG1, PNP, POLD3, POLE3, POLR1B, POLR1D, POLR1E, POLR1F, POLR2H, POLR3G, POMP, PPA2, PPM1G, PPP2CA, PPP3CB, PPP3CC, PPP4R3A, PREB, PRKRA, PRORP, PRPS2, PRSS23, PSMA2, PTPN12, PTPN2, PUDP, PUM3, PUS7, RAB23, RAB29, RAB2B, RAB34, RAB9A, RABGGTB, RAD18, RAD50, RALBP1, RAN, RANBP6, RARA, RAVER2, RBM18, RBM22, RFC4, RFTN1, RGL1, RGS10, RIOK1, RIPK1, RIT1, RNASEH2B, RND3, RNF113A, RNF139, RNF149, RNF166, RNF19B, RNF2, RNF220, RPF1, RPL22L1, RPL36AL, RPP25, RPS27L, RPS6KB1, RRAGC, RRN3, RRP15, RRP36, RUFY2, RUNX3, RXYLT1, SACK1D, SAFB, SAP30, SARAF, SBDS, SCAMP2, SCCPDH, SCO1, SCOC, SDF2, SDHD, SEC22B, SEC23B, SEH1L, SEL1L, SELENOT, SENP2, SENP3, SENP5, SERPINB6, SERPINE1, SETMAR, SF3A3, SF3B6, SFSWAP, SFT2D1, SGO2, SGTB, SHCBP1, SINHCAF, SIRAL2, SLBP, SLC11A2, SLC1A1, SLC25A38, SLC30A1, SLC35A2, SLC35A5, SLC35C1, SLC35F2, SLC36A4, SLC39A14, SLC48A1, SLC49A4, SLC61A1, SLC6A15, SLC71A1, SLC71A2, SLC9A6, SLITRK5, SMAD3, SMG7, SMNDC1, SMO, SMYD2, SNN, SNRPB2, SNRPG, SNX11, SNX18, SNX25, SNX5, SRP19, SRPRA, SRRD, SRSF4, ST3GAL4, ST3GAL5, STARD13, STC2, STK17A, STK24, STX12, STX6, SUB1, SUFU, SUV39H1, SYNGR2, SYPL1, TADA2B, TAF3, TAF4, TAF7, TAX1BP1, TBCA, TBK1, TBP, TCEAL9, TESK1, TEX30, TGFBR1, TGFBR2, THAP12, TIMCC, TIMM8B, TIMM9, TK2, TLK2, TMED10, TMEM11, TMEM126B, TMEM127, TMEM138, TMEM177, TMEM33, TMEM87A, TMEM97, TMTC4, TOM1L2, TOP2A, TOR1B, TOR3A, TOX4, TPBG, TPRN, TPT1, TRAK2, TRAM1, TRIAP1, TRIM27, TRIM35, TRIM37, TRNAU1AP, TSLIG3A, TSPAN5, TTC19, TTC9, TTK, TXLNG, TXNDC15, TXNIP, TYW3, U2AF1, UBALD2, UBAP1, UBB, UBC, UBE2B, UBE2E3, UBE2G1, UBE2L3, UBE2N, UBE2Q1, UBE2R2, UBQLN1, UBR1, UBXN4, UBXN8, UFM1, UFSP2, UMPS, UNC119B, UQCC4, URB2, USP3, USP46, USP6NL, UTP15, UTP4, VCF1, VDAC2, VDAC3, VEZF1, VIRMA, VKORC1L1, VPS37A, VPS45, VRK1, WASHC2C, WBP1L, WDR37, WDR47, WDR82, WEE1, WTAP, XRN2, YIPF4, YIPF6, YME1L1, YRDC, YWHAH, ZBTB14, ZBTB2, ZBTB24, ZBTB4, ZBTB7B, ZCCHC8, ZCCHC9, ZDHHC18, ZEB2, ZFAND1, ZFTA, ZFTRAF1, ZFYVE26, ZMYM6, ZNF143, ZNF146, ZNF219, ZNF22, ZNF248, ZNF277, ZNF302, ZNF33A, ZNF354A, ZNF41, ZNF544, ZNF576, ZNF761, ZNF839, ZNF84, ZNFX1, ZNRF1, ZNRF3, ZPR1, ZSCAN26

Column: 41467_2025_61725_MOESM12_ESM.xlsx-Fig_4k-Fig4k_overlap
Genes (54): ALAS1, ATG12, AURKB, BTF3L4, CARD8, DCAF10, DNM1L, ELF4, EMC8, EXOSC3, EZH2, FEZ2, HYCC2, IKBIP, ISCU, KIF13A, KMT2E, MAP3K3, MCFD2, NAP1L4, NASP, NFYA, OFD1, ORMDL1, PAPOLA, PARD3, PARL, PFDN1, POLB, PPHLN1, PRR3, PSMG4, PTP4A2, RAI14, RBM41, RNF38, SLC9B2, SNX14, SPAG9, ST7L, STARD3NL, STX2, TMEM50B, TMEM9B, TNFRSF12A, TRA2A, UAP1, UHRF2, URI1, USP15, YPEL5, ZFYVE21, ZNF33B, ZNF7

Column: 41467_2025_61725_MOESM12_ESM.xlsx-Fig_4k-Fig4k_right
Genes (596): ABCC4, ABCD4, ABHD16A, ABHD5, ABI1, ABL2, ABLIM1, ACADM, ACOT9, ACOX1, ACSF3, ADARB1, ADD3, ADSS2, AFDN, AFMID, AGAP1, AGAP3, AGPAT3, AKAP11, AKAP9, AKR1A1, ALG13, ALG2, ALKBH2, AMBRA1, ANK2, ANKRD10, ANKRD17, ANO6, APAF1, APH1A, APTX, ARFGAP2, ARFIP1, ARFRP1, ARHGAP10, ARHGAP12, ARHGAP32, ARHGEF10L, ARHGEF12, ARHGEF40, ARIH2, ASAP2, ASB1, ASPM, ASXL1, ATP11C, ATP5F1C, ATP6V1H, ATPSCKMT, ATXN2, AZIN1, BAZ2A, BBX, BCHE, BECN1, BIN1, BKGD, BLOC1S6, BMAL2, BOK, BPTF, BRD1, BRD8, C19orf12, C1orf52, C2CD5, CACNB3, CAMKK2, CAMTA2, CANT1, CAPN7, CAST, CC2D1B, CCDC18, CCDC32, CCDC77, CCDC82, CCNL1, CD164, CD276, CD59, CDAN1, CDC14B, CENPE, CENPK, CEP152, CEP164, CEP43, CEP95, CERT1, CHD8, CHPF2, CIRBP, CLASP1, CLCC1, CLK4, CLTC, COA1, COASY, COP1, COPB2, COQ9, COX20, CPLANE1, CRACD, CREB1, CREM, CRTC1, CSNK1D, CSNK1G3, CSNK2A1, CTDP1, CTNS, CUL5, CUTC, CYLD, DCAF17, DCAF6, DCLK2, DDR1, DDX55, DEDD2, DEF8, DENND2B, DENND3, DENND4C, DENND5A, DGUOK, DNAJC1, DOCK7, DOK1, DOP1A, DPH7, DPY19L3, DPY19L4, DROSHA, DTNA, DYRK4, ECHDC1, ECT2, EDEM2, EED, EFCAB14, EFHD2, EFNA5, EHBP1, EIF4G1, EIF4H, EMSY, ENAH, ENTR1, ENTREP3, EPB41, EPS15L1, ERBIN, ERC1, ERMARD, EXD2, EXOG, F3, FAM114A2, FAM13A, FAM13B, FANCL, FAT1, FBXO38, FBXW7, FGFR1, FIGNL1, FKTN, FLAD1, FLNB, FLNC, FMNL3, FNBP1, FNIP1, FNIP2, FXR1, FYRD1, G3BP2, GATD1, GBA2, GEMIN7, GGCX, GLT8D1, GOLGA4, GOLGB1, GOLM2, GPALPP1, GRAMD1A, GTF2I, GXYLT1, HCFC1R1, HCFC2, HDAC5, HIBCH, HIPK3, HM13, HMGN1, HNRNPA2B1, HOXD10, HUWE1, HYCC1, IFFO1, IGF2BP3, IL1RAP, IMMP1L, INCENP, ING4, INIP, INO80E, INSR, IRAK4, IRF3, ISOC2, ITGA6, ITPRID2, JKAMP, JMJD1C, KAT6A, KCNG1, KCNQ5, KCTD17, KIAA1217, KIAA1958, KIF21A, KIF23, KIFC3, KLC1, KLHL42, KLHL7, KNTC1, KRIT1, KSR1, KTN1, KYAT3, LARP7, LMBR1L, LPIN2, LRR1, LRRC20, LSM14B, LTAP1, LUC7L3, MADD, MAGI3, MAP2K7, MAP4K4, MAP9, MAPK7, MAPK8, MARK2, MATR3, MBD1, MBNL1, MBNL2, MCCC2, MCTP1, MECP2, MED6, MEGF8, MEIS1, METTL8, MFF, MFSD12, MGRN1, MIA2, MICAL3, MINDY3, MINK1, MKI67, MME, MORF4L2, MPDZ, MPI, MPRIP, MPST, MPZL1, MRPL22, MRPL55, MRRF, MRTFA, MSRB3, MTHFSD, MTMR2, MTMR3, MTRR, MTSS2, MYCBP2, MYEF2, MYO18A, MYO1B, MYO9A, N4BP2, NAB1, NAB2, NABP1, NAV1, NAXD, NBPF1, NCOA2, NCOA6, NCOR2, NDUFV3, NEIL2, NEK6, NFATC3, NFE2L1, NFIB, NFIX, NFRKB, NGLY1, NHSL1, NIN, NIPA2, NMT2, NOTCH3, NQO2, NRCAM, NRG1, NRIP1, NT5C3A, NTNG1, NUBP2, NUMA1, NUMB, NUP62, NVL, NXPE3, ODF2L, OPA1, OSBPL3, OSBPL9, OXR1, PAK4, PALLD, PARPBP, PASK, PATZ1, PBRM1, PBX1, PCBP4, PCM1, PCSK6, PDCD10, PDE4DIP, PDP1, PDXDC1, PEX19, PGAP1, PHACTR4, PHC3, PHF20, PHF3, PHKG2, PHLDB2, PI4KB, PIBF1, PICALM, PIEZO2, PIGN, PIKFYVE, PKD1, PKP4, PLD1, PLEKHA1, PLEKHA8, PLEKHM2, PLOD2, PLXNB2, PML, POLK, POP4, PPFIA1, PPFIBP1, PPIL3, PPP6R3, PPRC1, PREPL, PRKAB2, PRKAR1A, PRKD1, PRKD2, PRMT2, PRPSAP2, PRR5L, PRRC2C, PSMG1, PTBP1, PTBP2, PTBP3, PTK2, PTPRA, PTPRS, PUF60, PXMP2, QRICH1, R3HDM1, RAB11FIP2, RABGAP1L, RABGEF1, RANGAP1, RAP1A, RAPGEF1, RAPGEF2, RAPGEF6, RBFOX2, RBM26, RBM39, RBM4, RBM5, RC3H1, RCC1, REPS1, RESF1, RFC1, RFX5, RHBDF2, RHOT1, RIF1, RIPK2, RLIM, RNF115, RNF24, RNF34, RNF7, ROBO1, RPL7L1, RPP14, RPS24, RPS3A, RPUSD1, RPUSD3, RTN4, RUBCNL, SACM1L, SAP30L, SAT2, SCRIB, SDCCAG8, SDK1, SEC16A, SEC24B, SEC31A, SECISBP2, SELENOI, SETD5, SGCE, SIK3, SIMC1, SLAIN1, SLAIN2, SLC12A9, SLC25A15, SLC25A29, SLC25A36, SLC26A11, SLC29A1, SLC30A6, SLC35F5, SLC36A1, SLC38A9, SLC50A1, SLC7A11, SLK, SMAP1, SMARCA2, SMARCC2, SMC6, SMPD4, SNRNP70, SOS1, SP140L, SPAST, SPATS2, SPATS2L, SPIRE1, SPOUT1, SREBF1, SREK1, SRPK2, SRRM1, SRSF11, SRSF2, SRSF3, SRSF6, SRSF7, SSBP3, ST7, STARD4, STAU1, STK40, STRN3, SUCO, SUN1, SVIL, SYNE1, SYNE2, SYVN1, TAF1A, TAF1C, TAF5, TAMM41, TANK, TASOR2, TBC1D23, TBCE, TBL1X, TBL1XR1, TBL2, TBPL1, TCERG1, TCF20, TCF3, TCOF1, TEAD1, TEAD2, TECPR2, TENM1, TENM2, TEPSIN, TEX264, TFDP1, TFPI, THOC5, THUMPD2, TIA1, TIAL1, TJP1, TJP2, TM7SF3, TMCC1, TMEM161A, TNIP1, TOGARAM1, TPD52L2, TPM1, TRAPPC13, TRIM16, TRIM26, TRIM65, TRMT1, TRMT2B, TSEN15, TSLIG1, TTC13, TUBB6, TUFT1, TXNL4A, UBAP2L, UCHL5, UGGT2, UGP2, USP21, USP45, USP54, USP8, VEGFA, VPS13D, VPS29, VRK2, VRK3, WASF1, WASF3, WDHD1, WDR20, WIZ, WNK1, XIAP, YEATS2, ZBTB38, ZC3H11A, ZC3H4, ZDHHC16, ZDHHC20, ZDHHC6, ZDHHC7, ZFP90, ZFYVE19, ZIK1, ZNF142, ZNF195, ZNF207, ZNF268, ZNF317, ZNF410, ZNF518A, ZNF561, ZNF605, ZNF75D, ZNF875, ZRANB2, ZSCAN30, ZSCAN32

Column: 41467_2025_61725_MOESM12_ESM.xlsx-Fig_5b-Fig5b_left
Genes (244): ABCF3, ACACA, ADCK2, AFG3L2, AGFG2, AKAP1, ALG6, ARMCX5, ARPC1A, ATG12, AUNIP, AURKB, B3GALT6, B3GNT9, BCL9, BFAR, BNIP3, BRIX1, BTN2A1, BZW2, C11orf58, C1QBP, C5orf15, C6orf62, CACYBP, CASP8, CBX4, CD2BP2, CDCA7, CDH11, CDK1, CDK13, CDR2, CEP112, CEP20, CERK, CLMP, CLP1, COA4, COMMD7, CPSF3, CTDSPL, CTPS1, CYB5D1, CYBRD1, CYP4V2, DCAF10, DESI2, DGKG, DIABLO, DIPK2A, DIS3L, DPH3, DSEL, EMC7, EMC8, ERGIC2, ERO1A, FADD, FAM219A, FASTKD2, FEN1, FEZ2, FJX1, FUT4, FZD4, FZD7, GADD45A, GALNT1, GBP3, GCC1, GNPAT, GSE1, GSPT2, GTF2IRD1, H2AZ1, HAUS8, HERPUD1, HNRNPDL, HNRNPR, HOXC6, HOXD8, HPCAL1, HSPA8, HYAL2, ICE2, ID3, IKBIP, ILRUN, INAFM2, JADE1, JADE2, JOSD1, KCTD2, KMT2E, L3HYPDH, LFNG, LGALS8, LMBRD1, LZTS1, MAGEF1, MANF, MCAM, MCTS1, METTL15, MICU1, MKKS, MOB1A, MPHOSPH10, MRFAP1L1, MRGBP, MRPL10, MRPL34, MRPL40, MRPL51, MTDH, MTERF3, MUS81, MYEOV, MYO1E, MZT1, NAA20, NAP1L4, NECTIN3, NFS1, NFU1, NSA2, NUP93, ODC1, OFD1, OLFM1, ORC3, ORMDL1, OSER1, PAGR1, PANX1, PDRG1, PDXP, PGF, PHETA1, PHF1, PIM2, PJA1, PLAU, PLEK2, PNP, POLR1B, POLR1E, PPP4R3A, PREB, PRSS23, PTPN2, PUDP, RAB29, RAB34, RABGGTB, RFTN1, RGS10, RND3, RNF113A, RNF139, RNF19B, RPF1, RPL22L1, RPL36AL, RPP25, RRP36, RUNX3, SACK1D, SARAF, SCO1, SEC22B, SENP3, SERPINE1, SETMAR, SF3A3, SF3B6, SFSWAP, SGO2, SIRAL2, SLC1A1, SLC25A38, SLC35C1, SLC61A1, SLC9B2, SLITRK5, SMO, SMYD2, SNN, SNX11, SRP19, SRPRA, SRSF4, ST3GAL4, ST3GAL5, SUV39H1, SYNGR2, TADA2B, TCEAL9, TESK1, TEX30, TIMM8B, TMEM11, TMEM127, TMEM138, TMEM177, TMEM33, TMTC4, TNFRSF12A, TOR1B, TOR3A, TPRN, TTC9, TXLNG, TXNDC15, TXNIP, UBALD2, UBB, UBE2G1, UBE2Q1, UBXN8, UNC119B, UQCC4, URI1, WBP1L, WDR82, YPEL5, YRDC, ZBTB14, ZBTB4, ZBTB7B, ZFTA, ZFTRAF1, ZFYVE26, ZNF248, ZNF302, ZNF33A, ZNF33B, ZNF354A, ZNF576, ZNF761, ZNFX1, ZPR1, ZSCAN26

Column: 41467_2025_61725_MOESM12_ESM.xlsx-Fig_5b-Fig5b_overlap
Genes (517): AAGAB, AATF, ABCB7, ABRAXAS2, ABT1, ACBD3, ACIN1, ACTL6A, ACTR10, ACTR3, ADO, AGGF1, AHDC1, ALAS1, AMFR, ANAPC1, ANAPC13, ANKRD13D, ANP32A, ANP32B, AP1S2, APPL2, ARFGAP3, ARL13B, ARL8A, ARMC1, ARPC5, ARPC5L, ASF1A, ASF1B, ASH2L, ATF6, ATG5, ATP1A1, ATP6V0A2, ATP8B2, AURKA, AZI2, B4GALT1, BAG1, BAG2, BCAS2, BCL10, BCORL1, BIRC2, BLCAP, BLTP3B, BLZF1, BOD1, BPNT1, BRCC3, BTBD10, BTF3L4, CALM1, CALM2, CAPZA2, CARD8, CCDC25, CCDC34, CCDC59, CCDC88C, CCDC90B, CCNA2, CCNC, CCNF, CCNJL, CCNK, CD58, CDC37L1, CDCA8, CDK5RAP2, CDK7, CDV3, CIRSR, CKAP2, CKAP4, CLDN12, CLDND1, CNOT7, COG5, COMMD8, COPB1, COPS3, CPAP, CPEB2, CREB3L2, CRTC2, CSRNP2, CTNNAL1, CWF19L2, DBF4, DCTN5, DDX1, DEGS1, DERL2, DGCR8, DHX32, DIAPH1, DNAJB1, DNAJB9, DNAJC18, DNAJC19, DNAJC2, DNAJC24, DNAJC8, DNM1L, DPM1, DRAM2, DSE, DUSP3, DYNC1I2, E2F1, E2F6, EBPL, EDC3, EEIG1, EIF4E, ELF4, ELOA, EPHA3, ETAA1, ETF1, ETV5, ETV6, EVI5, EXOC5, EXOSC3, EXOSC8, EZH2, FAHD1, FAM114A1, FAM3C, FBXL5, FBXO33, FBXW11, FKBP14, FLCN, FOXN3, FRMD6, FYCO1, FZD1, GALK2, GAR1, GINS3, GLOD4, GLRB, GLRX3, GLTP, GLUL, GMEB2, GMNN, GNAQ, GNL2, GNPDA2, GOLGA5, GOLPH3, GPBP1, GRIK2, GTF2A2, GTF2E1, GTF2E2, HACE1, HBP1, HDAC4, HMGA2, HMGCS1, HMGXB3, HMMR, HNRNPAB, HNRNPD, HNRNPH3, HSDL1, HSPA9, HYCC2, ID2, IDH3A, IFIT5, IFNGR2, IFT38, INPP5B, INTS10, ISCA1, ISCU, ITGB1BP1, ITPRIPL2, JMJD6, JPT1, JUND, KBTBD11, KBTBD4, KCTD3, KCTD9, KDSR, KIF13A, KLF11, KLHL12, KLHL18, KLHL29, KRCC1, LCMT1, LEO1, LHFPL6, LIMCH1, LONP2, LONRF1, LRCH1, LRPPRC, LRRC8B, LRRC8D, LTV1, MAD1L1, MAD2L1, MAD2L1BP, MAGOH, MAGOHB, MAN2A1, MAP3K3, MAP3K4, MAP3K7, MARCHF5, MBIP, MCFD2, MCM6, MCUB, MED17, MED19, MEF2A, MESD, METAP2, MFAP3, MGAT1, MGAT2, MIER1, MIX23, MKRN2, MLEC, MLH1, MLLT11, MPHOSPH6, MPHOSPH9, MRPL13, MRPL18, MRPL33, MRPL50, MRPS22, MRPS23, MRPS6, MSH2, MTAP, MTFR1, MTREX, MTX2, MUL1, MYL12A, NASP, NCOA7, NDUFAF2, NDUFC1, NDUFV2, NEK7, NFYA, NKIRAS1, NOB1, NOP16, NOP58, NPM1, NR1D2, NRBF2, NRN1, NSMCE3, NT5DC1, NUDCD3, NUDT12, NUF2, NUFIP1, NUP107, NUP42, NUSAP1, NXT1, OCIAD1, OSBP, PACC1, PAFAH1B2, PAPOLA, PARD3, PARL, PARP2, PCDH7, PCF11, PCNA, PDE7A, PDE8A, PELO, PEX13, PFDN1, PFDN4, PIAS2, PIAS4, PIK3C3, PIP4K2C, PIP4P1, PLEKHB2, PLK1, PLRG1, POLB, POLD3, POLE3, POLR1D, POLR1F, POLR2H, POLR3G, POMP, PPA2, PPHLN1, PPM1G, PPP2CA, PPP3CB, PPP3CC, PRKRA, PRORP, PRPS2, PRR3, PSMA2, PSMG4, PTP4A2, PTPN12, PUM3, PUS7, RAB23, RAB2B, RAB9A, RAD18, RAD50, RAI14, RALBP1, RAN, RANBP6, RARA, RAVER2, RBM18, RBM22, RBM41, RFC4, RGL1, RIOK1, RIPK1, RIT1, RNASEH2B, RNF149, RNF166, RNF2, RNF220, RNF38, RPS27L, RPS6KB1, RRAGC, RRN3, RRP15, RUFY2, RXYLT1, SAFB, SAP30, SBDS, SCAMP2, SCCPDH, SCOC, SDF2, SDHD, SEC23B, SEH1L, SEL1L, SELENOT, SENP2, SENP5, SERPINB6, SFT2D1, SGTB, SHCBP1, SINHCAF, SLBP, SLC11A2, SLC30A1, SLC35A2, SLC35A5, SLC35F2, SLC36A4, SLC39A14, SLC48A1, SLC49A4, SLC6A15, SLC71A1, SLC71A2, SLC9A6, SMAD3, SMG7, SMNDC1, SNRPB2, SNRPG, SNX14, SNX18, SNX25, SNX5, SPAG9, SRRD, ST7L, STARD13, STARD3NL, STC2, STK17A, STK24, STX12, STX2, STX6, SUB1, SUFU, SYPL1, TAF3, TAF4, TAF7, TAX1BP1, TBCA, TBK1, TBP, TGFBR1, TGFBR2, THAP12, TIMCC, TIMM9, TK2, TLK2, TMED10, TMEM126B, TMEM50B, TMEM87A, TMEM97, TMEM9B, TOM1L2, TOP2A, TOX4, TPBG, TPT1, TRA2A, TRAK2, TRAM1, TRIAP1, TRIM27, TRIM35, TRIM37, TRNAU1AP, TSLIG3A, TSPAN5, TTC19, TTK, TYW3, U2AF1, UAP1, UBAP1, UBC, UBE2B, UBE2E3, UBE2L3, UBE2N, UBE2R2, UBQLN1, UBR1, UBXN4, UFM1, UFSP2, UHRF2, UMPS, URB2, USP15, USP3, USP46, USP6NL, UTP15, UTP4, VCF1, VDAC2, VDAC3, VEZF1, VIRMA, VKORC1L1, VPS37A, VPS45, VRK1, WASHC2C, WDR37, WDR47, WEE1, WTAP, XRN2, YIPF4, YIPF6, YME1L1, YWHAH, ZBTB2, ZBTB24, ZCCHC8, ZCCHC9, ZDHHC18, ZEB2, ZFAND1, ZFYVE21, ZMYM6, ZNF143, ZNF146, ZNF219, ZNF22, ZNF277, ZNF41, ZNF544, ZNF7, ZNF839, ZNF84, ZNRF1, ZNRF3

Column: 41467_2025_61725_MOESM12_ESM.xlsx-FigS1d-Gene; 41467_2025_61725_MOESM12_ESM.xlsx-FigS5g-Gene
Genes (10): ATG5, ATP8B2, AURKB, CCNK, DNAJB9, EIF4E, FZD1, RIOK1, STC2, ZEB2
